Gene lists read by software from the paper's tables and supplementary files (Rummagene). Names were converted to human gene symbols, whatever the organism studied; row order is not kept.

Genes (6): NSUN2, ALKBH5, YTHDF2, METTL3, PUS10, METTL14
Column: thnov16p2576.nxml-Table_1-Regulator

Genes (10): ALKBH5, PCIF1, NSUN2, FTO, NAT10, WTAP, MT-ND6, YTHDF2, METTL3, BRCA1
Column: thnov16p2576.nxml-Table_2-RNA_modifier

Paper: PMC12713183
